Gene lists read by software from the paper's tables and supplementary files (Rummagene). Names were converted to human gene symbols, whatever the organism studied; row order is not kept.

Genes (7): CD36 GP2 GP5 GP6 GP9 GTPBP1 S100A10
Column: VMI2022-3647523.nxml--Groups
Caption: oil and thymol microemulsion with or without antibiotics showed lower count as shown in **Table 4**  Results of effect of total Salmonella Enteritidis count in in vivo challenge2nd week PI (postinoculation) (age of chicken 35 days)GP1GP2GP3GP4GP5GP6GP8GP9GP11GP12

Paper: PMC8894032
